Paper: PMC12010555
Gene lists read by software from the paper's tables and supplementary files (Rummagene). Names were converted to human gene symbols, whatever the organism studied; row order is not kept.

Column: 10020_2025_Article_1177.nxml-Table_1-Epitope
Genes (13): SELP, CD4, CD14, ITGA5, F3, CD19, CD44, CD8A, ITGB1, CD24, CD2, MCAM, ROR1

Column: 10020_2025_1177_MOESM1_ESM.docx-4-Supplementary_Table_S5_Predicted_target_genes_of_the_significantly_deregulated_miRNAs
Genes (128): MYLIP, RPS6KA3, LZIC, RNF2, PTPN14, RND3, SOX11, DNAJB9, PLEKHA6, KDR, MAPK1, KPNA3, SMAD7, MARCKSL1, ATP13A3, SLC25A37, TPP1, RBMS1, PLAG1, KRIT1, RAB21, SERINC1, NPNT, STS, TARBP2, PIN1, ZNF460, CCL1, SEC24A, DYRK1A, IL12A, ZFAND5, RPS6KB1, SINHCAF, ABI2, GATA4, PPP1R3B, RASSF8, AR, FSD1L, ZNF573, SAT2, DYNAP, PLEKHA1, NTF3, MSH2, ARSJ, ZFP36L1, LAX1, CCDC137, RTN4, UNC119B, SKP2, DDX52, TIMP2, SOX2, PHAX, BAP1, TGFBI, E2F3, MMP16, WASF3, NRBP1, PMAIP1, HNRNPUL1, UBASH3B, TRIM14, SATB1, NLGN4X, ZNF268, ERRFI1, TRIM21, AGO1, FRS2, ABT1, CBX7, TRAM1, FASLG, RAB10, SPAG9, RHOA, ZEB2, DDX3X, RESF1, CBX4, DNMT3B, LOX, JUN, SGPL1, CREBBP, FOXG1, TIMP3, PTEN, IPO7, UBE2D1, ADGRG2, MARK2, PELI1, CDV3, PATL1, TMCC1, FBXO21, ZEB1, OSBPL3, MYB, MSN, ZNF367, NKIRAS2, VAT1, MAX, C2orf69, OGT, BCL2, YOD1, GSKIP, DENND5B, CDKN1B, ELOC, RPRD2, TRIM33, GATA6, USP3, ZFP69B, ZFPM2, TMEM69, KLHL15, RP2, PRPF38A
